Gene lists read by software from the paper's tables and supplementary files (Rummagene). Names were converted to human gene symbols, whatever the organism studied; row order is not kept.

Genes (28): AHI1, CD58, CDSN, CLEC16A, COL11A2, DKKL1, DPH5, EVI5, EXTL2, FCRL3, GALC, GFI1, HLA-DOA, HLA-DOB, IL2RA, IQCB1, MICB, MMEL1, NFKBIL1, PSMB8, PSMB9, PSORS1C1, PSORS1C2, TAP1, TAP2, TMEM39A, TNFRSF1A, TNFSF14
Column: fnins-15-614528.nxml--Gene_set; fnins-15-614528.nxml--Gene_symbol
Caption: MS cases was 3.0-fold higher (upregulated) in MS cases in contrast with control subjects (**Table 2**)  Significant expression of common genes in PLINK and VEGAS2 analyses of MSAHI1CD58CDSNCLEC16ACOL11A2DKKL1DPH5EVI5EXTL2FCRL3GALCGFI1HLA-DOAHLA-DOBIL2RAIQCB1MMEL1MICBNFKBIL1PSMB8PSMB9PSORS1C1PSORS1C2TAP1TAP2TNFRSF1ATMEM39ATNFSF14

Paper: PMC8144314
